Paper: PMC7333287
Source: Rummagene, which extracts columns of genes from supplementary tables. Genes are given as human symbols even where the study used another organism, and not in the table's order.

Column: 12906_2020_Article_3007.nxml--Gene_Symbol
Caption: obtained from the String database were used to establish the PPI network for the **1**  Information of 36 hub targetsVEGFATP53EGFEGFRPTGS2MMP9JUNMAPK8IL1BESR1CATHSP90AA1NOS3MMP2PPARGAPPMTORMAPK14NR3C1MPOBCL2L1ARIL2KDRVCAM1SOD1CYP3A4IFNGHIF1ANFKB1F2MAP 2 K1PGRJAK2COMTMMP1
Genes (35): KDR, IL2, COMT, PGR, NOS3, TP53, F2, PPARG, MAPK8, MMP9, JUN, NFKB1, MMP1, NR3C1, BCL2L1, VEGFA, JAK2, IL1B, HIF1A, MTOR, CAT, SOD1, HSP90AA1, IFNG, EGF, VCAM1, MAPK14, MMP2, PTGS2, EGFR, ESR1, AR, CYP3A4, MPO, APP
